Paper: PMC5748974
Gene lists read by software from the paper's tables and supplementary files (Rummagene). Names were converted to human gene symbols, whatever the organism studied; row order is not kept.

Column: JCB_201702145_TableS1.xlsx-Munka1-Unnamed_1
Caption: Table S1 (Excel)
Genes (11): STX12 STX16 STX17 STX18 STX1A STX1B STX2 STX3 STX4 STX5 STX7
